Paper: PMC13737655
Source: Rummagene, which extracts columns of genes from supplementary tables. Genes are given as human symbols even where the study used another organism, and not in the table's order.

Column: v1.xml-Table_1-Gene; v1.xml-Table_2-Gene; 13073_2026_1799_MOESM1_ESM.xlsx-Table_S2-gene
Genes (5): BRCA1, HRAS, TP53, MSH2, PTEN
